Paper: PMC12374431
Source: Rummagene, which extracts columns of genes from supplementary tables. Genes are given as human symbols even where the study used another organism, and not in the table's order.

Column: mmc1.xlsx-Table_S2-Unnamed_1
Genes (790): CCDC85B, CACNA1C, CLIP3, NR2F1, TAP2, REEP6, HLA-DRA, TLR5, CTBP1, FUBP1, KCNQ4, PDE4B, MAD1L1, KLF13, CDK5R1, RRAD, PLXNA4, MSX1, CRISPLD2, DHFR, TSGA10, MYLK, TRIM36, RNF5, TPRA1, GAK, SLC23A2, SMARCD2, RHOD, TGFBR3, TRAF3IP3, HEATR3, ZMIZ1, KREMEN2, CD247, STK39, GMEB2, PGAM5, ADH6, BTBD9, WWC1, HOXB8, YEATS4, ZFAND2A, SORCS2, IGFALS, MAFK, BBC3, AEBP2, WFIKKN2, PIGP, AEN, ZMYM5, PDE4DIP, GPX1, FNTB, NGFR, POU2AF1, CNNM2, SYVN1, QPCT, COL5A1, AGO2, UIMC1, SEPSECS, PARD6A, BNIP3, GAP43, GSTA4, SRCAP, LPP, RABGAP1L, PSMB3, TUBB1, C20orf204, CDV3, AKT1, INHBE, MYO5C, DAB2IP, OSTM1, SMG6, CYB5R1, LRRC24, RRS1, SPEF1, ACCS, IL6, UHRF1, RPL28, NCMAP, TOLLIP, EN1, VPS52, B4GALNT1, CAMKK2, SH2B3, CSMD3, OSBPL3, FYCO1, PDIA2, SERPINA1, IL13, ZFPM1, COL4A1, AFG2B, FOXK1, CTDSP1, IGF1R, PRDM2, CDIP1, BRD2, ZNF365, ACAN, PRDM16, SCUBE1, RBM20, ANK3, TMEM175, PGLYRP1, AKR1C2, SLC38A1, RFX4, SUPT4H1, C4BPA, RUNX2, EDN3, BMP7, RPL14, TSPAN9, SLC4A2, BTNL9, SULT4A1, C9, RUNX3, PSORS1C2, PDZRN3, AHNAK2, SLC1A5, JPH2, GNAS, ARHGDIG, ATP4A, APLP2, FLRT3, UBTF, PACRG, RASGEF1A, GEN1, FZD7, LOXL1, TMEM80, SATB1, ATP6V0D1, HLA-B, RECQL, LST1, ATP11A, MLLT1, CSGALNACT1, PRDX2, TIMM50, CAPN2, TIAM2, PLAGL1, PSMC5, CX3CR1, SYN3, CDCA4, ENTPD1, MCOLN2, GPR31, TSC22D1, COL11A2, ACMSD, TBX20, PANK2, RYBP, CITED4, NRXN1, SPI1, MAPK9, ITGA9, HLA-DQB1, DHRS3, PDIA6, TUBB6, RRBP1, NLRP2, GPD2, VCAN, CYFIP2, NRGN, FBXL18, FBXO17, SNX8, SMTN, HLA-C, STX1A, BAIAP2, PRKAR1B, RERE, TULP4, EEF1D, PHACTR1, ST6GALNAC5, CCHCR1, SERPINF1, RASGRP1, GGCT, CCDC88C, TEAD2, LIPG, DCAF16, LPCAT1, SKAP1, CD47, C4B, CFAP90, GAS2L2, EPDR1, SEH1L, RAP1GAP2, AXDND1, SLC39A14, ZFP36L2, TP53BP2, CPSF2, ABCC1, USH1C, OLIG2, L3MBTL1, NFATC4, TNFSF11, TCF19, ARL6IP4, CTPS1, SMOX, RABEP1, NR0B2, HSPBP1, GABBR1, PICK1, FAN1, DEPDC5, PGBD5, KIRREL3, SYN2, BOLA1, CA5A, NUP62, APBA2, C1QB, APPL2, UBA52, NLRP7, DEF8, ICAM5, GRPEL1, GNAO1, TMEM150B, GSDMA, PAOX, CDK5, ZFP91, LHFPL3, ERI1, DRC8, FA2H, CALM2, WDR6, DLGAP2, RECQL4, CLDN14, ZCCHC14, ABTB2, SNX16, SERPINB9, ERICH1, FYN, PDE10A, SLCO2A1, SNX9, TM7SF2, CCDC80, CHEK1, NET1, FNDC4, KRT1, TLN2, SLC6A2, MSH5, CDC25B, IFI27L2, MLXIP, ZBTB9, WDR81, GPNMB, EHMT2, ZNF831, PKD1L1, SRI, TMCO6, ASB2, MAP6, TRIOBP, ITPR3, MAPK8IP2, OGFOD3, CCAR2, CTNND2, ZCCHC24, AARSD1, THY1, ANKRD11, SCRT2, MICA, SFRP2, HPS6, UBE2E2, SLC7A5, TIAM1, DYNC1I1, AFAP1, SYPL2, IFI16, MYO9B, NMRAL1, NR2F6, AXIN1, ATF7, PRKCH, RASGEF1C, USP34, CTSW, PLXNA1, CCND3, AIFM2, TSPAN17, NFATC2, CCDC15, MAG, PRC1, CGREF1, FGR, CBFA2T3, FRMD4A, LZTS1, NOTCH4, SRXN1, ENO1, SNX5, SYNE2, MFHAS1, GALK2, SLIT3, DCHS1, C6orf89, LRRC17, PGAP3, ACAT2, CRABP1, SEZ6L2, KSR2, TTN, GSE1, ADAP1, NAGA, ARHGDIB, STK24, SLC31A2, PLD3, KLHL21, EIF3M, CORO1A, NECAB2, ATP5F1A, DNM2, LRRIQ3, JUND, ITPR1, LYPD5, NFIC, RBM6, WDR89, CRIM1, FOSB, KLF11, TRAF4, TTYH3, FOXM1, LAPTM5, GPER1, BIK, SORT1, IRF2, RIMS1, TENM4, CDK5RAP3, INF2, SLC8A3, BRICD5, IL24, CSNK2B, TOM1L1, TMED7-TICAM2, PDX1, TEX14, REX1BD, PTK2, STAM2, SHC3, ERN2, NPAS3, MCM5, COPS7A, NSMCE1, SLCO4A1, HOXB3, ATXN10, FAM227B, GALNT2, TOR2A, NTM, EPS8L2, HK2, IP6K1, NLRP6, HAUS6, ZNF467, STX17, HLA-DPA1, PHF13, PRPF6, EPHA2, AGBL5, COX4I2, PPP2CA, NR1D1, PRR5, CTBP2, OSBPL9, CD7, NFATC1, ZNF638, HLA-DRB5, MCAT, VAV2, ANKRD24, RNF220, MRPS35, INPP5K, NT5E, NGF, ENO3, ART4, RUFY1, TWSG1, ANKLE2, PLXNA2, SLC33A1, DAAM2, CAV2, CACNA1G, BMPER, MACROD1, MC1R, CCSER2, RAB3IP, CCL27, CDK3, GPX2, RSU1, CHFR, NEK6, GTPBP8, RTKN, DBNDD1, FBLN2, INCA1, SUN1, CHLSN, MAEA, CYP27A1, IDI1, UPF1, MGST2, RAB11B, BDNF, NT5M, PLCL2, INPP5A, MYH11, KLF5, CUX1, RAB31, CD86, AHRR, ACER2, PDLIM1, KCNN1, MIMS2, UVSSA, PACSIN1, IL11, EEF1A1, RBM38, RNF14, GLOD4, BCCIP, SLC8A1, GPR12, MLLT10, FARP1, TCIRG1, HUS1, SOX9, ATG9B, ZSCAN5A, FGFR1, SERPINE1, MRPS26, BNIP3L, IL36R, LARP1, PMEPA1, SMG1, TCTA, TM2D1, EBI3, IDUA, MIMS1, UNC5C, TFCP2L1, HOXC4, HEBP2, SCMH1, FAM89A, RAB40B, FGF7, PTPRD, CCR1, BIRC7, MAX, WNT4, OR52N2, RALGDS, ABO, WWTR1, ABHD10, ERBB2, ADORA2B, UPF3A, ANK1, NFATC3, CYP39A1, RABGEF1, PSORS1C1, PTPRN2, HYI, PPP2R5C, HLA-DRB1, SDHA, PTPN14, GALNT6, NKAIN4, REST, RGS14, VCAM1, CCDC127, TUBB3, UBXN11, COX19, MACF1, SLC30A7, MACROD2, NID1, CDH1, CPLX2, MTHFS, PTPN12, CLN8, ACTB, BLK, LMNB2, ZC3H13, TBCB, TTC3, RAB15, RNF141, SERPINB8, RAB5A, MSH3, CHST2, DDX42, MEGF9, RPF2, GNB2, DCSTAMP, MTMR10, SDHAF1, CMIP, B9D1, SLC18A2, CD27, NEU1, DCTN1, EIF2B1, BTBD3, PIEZO1, TRIM27, WDR35, NMNAT3, RCAN1, ABI1, TIE1, SLCO3A1, MAPK8IP3, CHL1, F12, BACC1, RBM5, PTGER4, APC, TYSND1, ID1, RBP4, STEAP3, BAG5, ADM, PRICKLE2, FOXK2, SOX7, RCN1, MAPRE1, ARHGEF10, BAK1, GSDMB, SLC22A5, SVEP1, CDH13, MRPS2, UCHL3, DENND3, AFF3, PLCB1, PTK7, PPP3CC, RNPS1, SHH, GATM, UNC5B, TPCN2, RPS6KA2, DDX25, GPR137, QSOX1, MAPK14, KIFC2, ASAP1, SLC12A7, PRKAG2, GOLT1B, CTSZ, ENTPD2, ARSA, AHDC1, HMOX2, CLASP1, HSBP1, P4HA2, CACNA1A, ELOVL7, SORCS1, MNT, CXCR6, KIFC1, PIK3C3, CDCA8, NANS, LTBP3, LUC7L2, EEF1AKMT3, PDXK, LGALS1, DLG5, GNAT1, PPP1R10, MSI2, ECI1, AVPR1A, ATP10A, IGF2R, TTLL4, EGFL8, EGF, CENPN, COQ7, RNASET2, UNKL, SND1, N4BP1, PTPRS, AP2A2, EPS8L1, STT3A, ANO1, PSKH2, EYA2, RCCD1, AGTRAP, SFXN1, DDR2, BCL6, STRADA, EVPL, DTX1, DDAH2, RTN2, FCER2, UROS, SPEM1, C1QC, SLC9A1, MCEE, DOCK1, LGALS8, TRIM26, TARBP2, TRIM15, ANAPC2, PIP4K2B, ASIC3, AMOTL2, IL5RA, DIRAS1, RGS3, DVL3, CACNG4, NCOR2, PIERCE1, TBC1D7, GAS7, CSGALNACT2, LRP8, HIVEP3, KBTBD11, AKR1C1, EBF3, OXTR, RNF138, ATP6V0D2, SEMA3E, TRIM39, CD244, LRP6, DLG4, ZDHHC8, RELN, FEZF1, FNIP2, PFN4, CPSF1, ANKRD12, ERC2, SUN2, TNNT1, COL4A2, ACADS, MBP, HDAC5, CEP112, PXN, PCCA, TUBGCP3, TMEM177, CLNK, HPS4, CCDC47, BRSK2, KNDC1, MAN2B1, SGCD, KAT8, PLEKHF1, EML3, RPTOR, NRCAM, USP44, CDC14A

Column: mmc1.xlsx-Table_S3-Unnamed_1
Genes (734): PSORS1C1, INPP5K, MAD1L1, PPL, ITGA9, SLC25A23, SHKBP1, MTMR10, UBN1, MIMS2, TBC1D5, C1orf21, PCSK9, CYP21A2, CNIH3, RUFY4, PSG7, ATG16L2, ZMIZ1, CTDSP2, GPSM2, NKAIN4, BAIAP2, PHF23, NLRP7, TAP1, GAS2L2, MGMT, C2orf72, DNAJC3, MACF1, RNF5, CANX, ANAPC2, ZFPM1, AURKAIP1, RCCD1, WNT11, STXBP2, PRDM16, TAL1, CXCR6, PDK1, RNF126, SDCCAG8, JAG2, CFAP57, CCR1, MYO7A, IDI1, VWA7, NANS, IFRD1, KCNQ4, CHRD, SQSTM1, SMAD3, COL27A1, SH3PXD2A, DYNC1I1, KIFC2, YWHAG, CBFA2T3, HEXIM1, PRKCE, RNPS1, ECI1, DNASE2, PPP2R5A, POU5F1, RPS6KA2, ADAM12, KRT8, MET, HLA-B, ACKR1, EFS, SLC12A7, PDZRN3, OVCA2, ELF5, CAMKK1, AP3D1, RORA, ATP6V1E2, RAB11B, SLC44A4, CD69, MAP2K5, RBPJ, PITX3, HLA-DPA1, NUP62, CASP7, TUSC3, HOXD9, MAML1, HYI, TNFRSF1A, MYO5B, RELN, IFI16, RAB31, DNAJC2, GGA1, ZBTB12, FOXL2, MEST, VWF, NLRP1, ADCY7, SERPINF2, FADD, YEATS4, AQP5, UBD, COL22A1, CCNT1, CSGALNACT1, PLBD2, NOTCH4, FSTL1, VCAN, TAPBP, STX17, ANGPT2, TM2D1, CYS1, PDX1, PCCA, ELAVL1, MRPS2, COL4A2, HS3ST1, GIGYF2, NFKBIL1, DDAH1, ZFAND2A, SLC26A11, RNF220, YWHAZ, TEX14, TTC3, VPS18, NENF, MIIP, AFF3, NUBP1, PDLIM1, OSBPL3, MSH3, RNF14, MAPK8IP3, UPP1, TIAM2, SGPL1, PRG2, IL6, CDK5R1, IL1R1, CDH13, CLDN14, COL11A2, AKR1C1, MFSD6, ANKLE2, TSPAN9, UBA5, ARFGAP1, RUNX2, OXTR, SND1, LIPG, CLPS, MC1R, GBF1, DPF3, CDCA8, ATP6V0A2, WDR81, BRICD5, ITGAL, MCEE, PPT2, P2RX4, NID2, HSBP1, LOC728392, UIMC1, UBE2J2, PAX6, SNX8, FGFR4, PTGIR, SARM1, NES, GNB2, WWTR1, HLA-DRB5, CNNM2, DPH1, ENTPD4, UCK2, CFDP1, TENM2, TNIK, TRIML1, SOX7, TPST1, DKK3, SCAMP5, CTDNEP1, TBC1D9B, SHC3, NR5A2, GABPB1, THBS2, RRAD, TINAGL1, UPF3A, ATP8B4, CNKSR3, DNAJA4, LRRC17, CAPN5, DNPH1, KCNK1, OR10J5, SLC34A1, RABIF, ATG10, FNDC4, ARRDC5, MKLN1, ARSB, PTK7, SMOX, ASIC3, HSPA1L, AIRE, TRIM71, DEXI, DBX1, NGFR, MAGI2, INSL4, WFS1, MAPK8IP2, ARHGEF3, CDC25B, ERBB2, HDDC2, AGTRAP, FBXW5, PMFBP1, PLXNA4, KLHL8, PCIF1, SGSH, RBM38, CADM3, HSPA1B, AGBL5, AMH, DAPP1, TM7SF2, GTPBP8, KIRREL3, TRIOBP, NIF3L1, CD40, RFX4, BIRC6, RPTOR, TSPAN17, GPD2, MAEA, MRPL15, PRC1, HEPHL1, PHGDH, LRRC24, AHRR, TUBB6, TMEM88, FOXK2, LTBP3, SMC1B, HOXD4, LTA, ERG, CRABP1, AMOTL2, ALDH1B1, NFATC1, DCAF11, PLCL1, SDF4, ARRDC2, TAOK3, C4B, TBC1D14, PERP, RGS14, CSF2, ZFYVE21, SNX1, EYA4, SLFN11, PTPRN2, AFG2B, CCSER2, TXN2, ARRB2, PAX3, DEFB1, NHSL1, FOXN3, TRAF2, KLHL7, LZTS2, AKR1C2, PAX8, MAP7D1, MANSC1, CCHCR1, RRAGD, RBM20, CD14, RAB3C, DYNC1H1, MBL2, TRAK1, OGFOD3, IQCB1, SHISA9, SRCIN1, SPEF1, WWC1, EXOC3L4, TRIM39, AQP8, GRHL1, MAPK14, HSH2D, CCN1, MAST3, CPLX2, YOD1, FYN, GAK, PBX2, CHLSN, LRRC15, TECTA, SLCO4A1, PRR5, SIK3, ACMSD, CCNL1, GSDMD, GABBR1, ANKRD11, GMEB2, MSX1, CSNK2B, LAMA5, BBC3, SLC38A1, TTLL12, BBS4, ANK3, HOOK2, NEK6, MYH9, TK2, MSH5, ERBB4, ZNF512B, SEMA3E, DDR1, STK39, CSMD3, NTM, ABHD5, SCARB2, MLXIP, HADH, NR0B2, CTBP2, GPER1, AXDND1, VAV2, LST1, CCNG2, PHF13, AGPAT1, CTBP1, GSDMB, TCF19, FCHO1, OSGIN2, SLC37A4, WIPF2, CDK3, RUNX3, ZBTB20, TNS3, COX19, COL6A1, PER1, LIAS, CALD1, PPM1M, GLIPR1, DLGAP2, EPX, SEZ6, TRIM15, TPD52L1, PIGO, TGFBR3, AMPD3, CDK5RAP3, MEPCE, MSRA, FLNC, MFAP3L, LGMN, DLL3, ABCB9, TRAPPC12, CCL25, PSMB3, SORBS1, RGS17, COL5A3, DOCK1, ATP10A, HLA-DRA, STOX1, SUPT4H1, BAG5, CNOT6, BAK1, ERI1, CMIP, PTPN12, LNX1, CDCA7, PTGER4, ZNF540, PPP1R13B, PDZD2, EIF2B1, NFAT5, NUBP2, STAMBP, RAI14, GLYR1, HDAC5, BDNF, CHL1, TGFBRAP1, PFKFB2, PDE10A, EPDR1, HLA-C, DLG5, INSM2, POLE, NAGA, ZBTB9, PARK7, BTBD9, TNNT1, COL5A1, GAS2, RHOB, SLC6A2, HSPBP1, DPEP1, LRP5, MAD2L1BP, HAUS4, RAPGEF3, NFIC, HLA-DRB1, CD47, ZNF385A, YPEL1, DVL2, BAG6, PTCH1, PSMA3, SH3YL1, SCG5, S1PR1, DSCC1, PTK2, CLIC1, DAXX, TCF7L2, TTN, SERPINF1, PGAP3, SLIT3, ATF3, CAPN2, ACTB, GRAP2, GPNMB, JUND, TMEM63A, GSTP1, PRR3, EEF1AKMT3, PSMD1, NID1, PSORS1C2, MICA, TNF, KLF11, TMX1, ARL6IP4, VPS52, RNASET2, CD247, N4BP1, MMP28, HS1BP3, TULP4, LMTK1, GATM, PSMB8, RBMS1, IFNGR2, CAV2, PNKD, GPRC5C, PRR5L, FLOT1, THEM5, CRISP2, NCOR2, IL11, IGFBP5, ANPEP, CAPG, FARP1, PRMT5, C6orf89, TCEANC2, OLIG2, NCMAP, RPL8, SSBP2, LUC7L3, TUBB1, REST, QSOX1, EVPL, RCAN1, AFAP1, DBNDD1, LRIG1, TCIRG1, PLEC, RPS12, PDPN, ARHGEF10, FAM107B, NR2F1, PPP1R11, HLA-DOA, CLTCL1, RXRB, MTRFR, PRDM2, WDR45B, ATG9B, LTBP4, HIRA, PRSS41, NRCAM, ZNF239, FBXL18, CD79B, ACKR3, PSMB7, URGCP, NRG1, ACAA2, ITGA6, CD86, BACE1, HLA-DQB1, TUBB3, RERE, MLF1, TRAM2, STEAP3, TIMM50, PIP4K2B, ELK4, CKLF, SAC3D1, PARD3, TBX20, TTLL4, PPP3R2, RAB40B, HGFAC, MAGI1, NDUFS6, FNTB, MYT1L, NEK2, ACTG1, GPC5, MEGF9, BOLA1, LCP2, DDX25, PIEZO1, SLC33A1, ARSA, VTN, SRXN1, BRD2, INPP5D, CYP27A1, DRC4, SEH1L, PIERCE1, AHNAK, APLP2, PMEPA1, CNN2, PLA2G3, VSTM2B, IL13, DAAM2, RNF141, UBE2E2, RILPL1, LPCAT1, KLHL21, PMP22, SRCAP, ANO1, LY96, TNFRSF4, ACP1, DENND3, SIM2, BCL6, MDC1, CTC1, CENPN, DSCAM, ITM2C, SORCS2, TAP2, BRCA1, MRPS35, SFXN1, ZCCHC14, CDV3, RPS6KB2, RCN1, KLHL3, RECQL4, ADAP1, RNF122, RABGAP1L, UBTF, C4BPA, MAFK, RPS6KC1, NSMCE2, FYCO1, CACNA1I, CA6, MGST3, SH3BGR, NT5DC2, MDH2, TRIM27, GPR31, ERLIN2, NME8, CALM2, CDC42EP3, DECR1, TP53BP2, CDK2AP1, MAPDA, RING1, LPP, PCDH1, ARVCF, UBR2, MCF2L, MAPKAPK5, RHOH, GABRG1, OSBPL9, NT5E, ABO, SYN2, SPRED2, COCH, WDR89, MYH11, DLG4, CGREF1, TOR2A, DEF8, ITPRIP, CAD, SFMBT1, HDAC9, SLC39A14, SFSWAP, PADI4, EIF2AK3, GALNT2, SLC23A1, MAP6, TIE1, COL6A3, DYNLL1, MATN2

Column: mmc1.xlsx-Table_S4-Table_S4_Summary_data-level_mendelian_randomization_analysis_for_association_between_gene_expression_and_TMD_in_discovery_stage; mmc1.xlsx-Table_S4-Unnamed_1
Genes (340): CDCA4, XPO4, CGREF1, IRGQ, DOCK5, UROS, SUCLG2, WDR7, CABP1, CD244, IGFBP2, TRAF5, IL24, HOXB3, ZFAND2A, TAC3, AGPAT1, SEH1L, CYFIP2, SUPT5H, ABCC1, GEMIN2, CSNK1G1, DUSP6, CAMKMT, ADSL, ATP6V0E1, IL4R, FAM89B, DBNDD1, GAPDH, CERS6, STX18, SRSF7, AKIRIN1, RNF7, ITGB3BP, CBX5, NR4A2, ZNF281, TSPAN17, PER2, MTMR12, TGFBR1, KDM8, DAAM2, TM7SF2, DRC8, ZNF599, CRK, NET1, METTL5, PDRG1, NAT9, CLASP1, RABGAP1L, MICA, ZNF638, SNX5, C3orf62, GSPT1, ARHGDIB, TIMM50, NUDT1, INPP5A, CALM2, RYBP, ALDOB, RPL28, SNAPC1, PRRG4, CYB5R1, LAMB3, GPD2, FGFBP3, GATM, MLST8, C4BPA, CRIM1, HMBOX1, PRKAR1A, RNF125, CDC42EP3, VASP, GSDMB, C1QBP, NDUFB6, UCHL3, RAD21, CBL, CHFR, PTPRN2, TRIM26, OSTF1, PGLS, RUNX3, ACVR1, SDHAF1, APOL1, NSMCE1, DTWD1, TIMELESS, C11orf24, TOB1, SCMH1, CLIP3, TIE1, DNPH1, PGP, KXD1, CREB1, PLEKHG2, AHI1, TANK, GIMAP4, KPNA2, SSB, PHYKPL, RAD51B, IFI16, NRBF2, LIPT1, ARL6IP1, GATC, NPC1, BAK1, EMP1, TMEM8B, MDH2, CA8, DDR1, AIRE, LGALS9, STAM2, ARL3, PSMB6, IST1, RAB5A, CD47, SFRP2, AKR1C2, LST1, RNF138, PAK2, VAV2, CAPNS1, C8orf82, PTP4A1, FNTB, BFAR, MAPRE3, ZBTB41, TRIOBP, ATF3, CPOX, EXOC8, ATP6V1C1, CKLF, STX1A, AGTRAP, BET1L, POP5, ZBTB18, MYCT1, PARN, DCK, PPP6R3, CALM1, ITSN1, MLXIP, WDR35, PIK3AP1, MAP3K10, KLF12, BRSK1, ABHD10, USP16, TRAF3IP3, PAQR4, ATP8B3, CBFA2T3, NDUFAF7, ADAM12, ZNF467, DIS3, ORMDL3, CCSER2, LBR, APOBEC3B, SGPP1, ZC3H13, DAPK1, GLIPR2, BTG1, CBX6, SSNA1, ACADVL, DCTN3, SERP1, PGLYRP1, BMPR2, NFKBIL1, CTDSP1, VPS37D, APBA2, NR1D1, KIF2A, ZNF33B, RPP21, RNF19B, SUPT4H1, IL6ST, COL7A1, RPS6, SERPINA1, EDN3, SERPINB8, SERPINB2, TOMM7, CDK3, BBC3, RPS6KA2, MAP3K3, CD247, PNPO, ERAL1, TRMT2A, RETSAT, PLK1, SP3, PRKCA, CAMSAP3, SUN2, LAPTM5, REEP3, DAB2, CDC14A, IFI27L2, SENP6, ADAM15, MOAP1, CITED2, GIMAP5, MAPK7, EIF2B1, USP37, ERCC1, LMAN2, PLEKHB2, SLC43A3, GOLGB1, SYNE2, RSU1, PLK2, AARSD1, SLC39A10, METTL1, THRA, COQ7, DCTPP1, FPGT, UTRN, HAUS4, ACO1, ARMC10, CNNM2, PTPN1, CCDC14, NEK6, AKIRIN2, ZBTB14, NEDD4L, AMD1, MITD1, AMPD3, ZNF91, ZNF232, UBTF, PTBP2, ACSL3, C1QB, CA6, WDR89, RNASET2, CKB, HDAC3, RHOD, ZNF16, CCAR2, GTF2H1, PTPRS, STAU2, SLC6A6, GADD45G, ELOVL1, PCDH1, LSR, CHST2, CENPM, MAEA, PIEZO1, HOXB4, UBA52, PTK2, IL6, ANP32E, CHEK1, NT5E, EXOC1, HLA-C, CCDC3, MLLT1, SKAP1, GADD45A, ECT2L, STEAP3, HSBP1, EGF, TOMM22, CAPG, C5AR1, RGS3, LRRK2, AKR1C1, RANBP1, TIPARP, NINJ1, SLC30A4, GOSR1, OLIG2, NDE1, GLI1, SOD1, BLK, TCTA, RERE, ZNF521, ATRN, SNRPD3, TALDO1

Column: mmc1.xlsx-Table_S5-Table_S5_Summary_data-level_mendelian_randomization_analysis_for_association_between_gene_expression_and_TMD_in_replicated_stage
Genes (309): RAB15, APPL2, PNKD, CCDC34, FBXW5, POM121, MLF1, TMCO6, BMP2, BACH1, GEMIN2, ATG4B, C8orf82, GABPB1, ARSB, PGAP3, ARHGEF3, TRAF5, FUCA2, SNAI3, AKR1C1, SOD1, CRISPLD2, TCF19, GABARAPL2, CHST2, SUPT4H1, ACADVL, NPC1, PARK7, AHNAK, IQCB1, FANCF, PSME1, STXBP1, MYO5B, CRIM1, ELP5, IST1, B2M, TIMM50, XRCC3, FN3K, AMPD3, RPS6KB2, LAPTM4B, NFKBIL1, MIIP, CSNK1G1, TWSG1, FAR1, RNF7, DDX39B, DENND4C, DYNC1I1, CALM2, NEU1, SMC1B, TPST1, ARL3, ENDOG, FSAF1, F2R, WDR45B, GAS6, EVPL, PTPRN2, TOR2A, MMP19, PLK1, SH3YL1, ITIH2, RCN1, RIF1, PCDH1, AKR1C2, GSTP1, SCMH1, PAFAH1B2, RPA3, CAMKMT, DNPH1, RAI14, RPE, TAP2, ANGEL2, BBS4, SBNO1, MVB12B, CKB, PIGC, TRIP4, EMP1, ARL4A, RABGAP1, SKAP2, NENF, ATP6V1C1, SGPL1, JAK2, CCSER2, EAF2, EEF1A2, RSRC1, MAD2L1, SOCS5, RNASET2, ORMDL3, TNFRSF1A, TRAF2, GOLGA7, GATM, TNFSF10, AKR1C3, MLST8, APOL1, DCTN3, TAF1C, TEX261, PHIP, BBC3, SPTAN1, MYO1B, FNTB, GJB6, CD247, PLEKHB2, PCID2, ZNF521, PAK2, TPM2, RPL8, RERE, FADD, NAMPT, SLC30A4, ACTR2, CNNM2, MRPS18C, PHGDH, GSDMB, PIK3CD, SAE1, UBTF, EIF2B1, CERS6, MFN2, APOM, AKT3, ZNF773, MEF2C, SUPT7L, INCENP, PTBP2, CCNL1, ELOVL1, PCYOX1L, CBX6, LRRC8D, IFI16, NMI, APPBP2, RABIF, BET1L, ZFAND2A, EBNA1BP2, DHX34, ALOX15B, AGTRAP, TP53BP2, BEND5, TBC1D9B, TCF7L1, DBNDD1, SPATA24, SESN2, HOXA1, HS1BP3, ITSN1, RETSAT, DSCC1, STX18, DAAM1, RGS7, MICA, ZBTB41, AFF3, MPHOSPH9, CITED2, PSMB6, ARSA, ABCB9, PRKAR1A, TSPAN17, TBC1D1, SUPT5H, CDK9, YWHAZ, TGFBRAP1, WDR89, MLLT1, CKLF, CRTC3, NCK1, EHMT2, ZNF133, NUDT14, TAX1BP1, RAB11B, GPER1, HSPE1, LTBP4, BAG5, SSNA1, MIMS2, SHKBP1, RNF152, KIN, MAD1L1, PGP, NET1, CTC1, TAL1, USP37, TRPV4, ERBB2, UCK2, LAMB3, OSBPL6, PPP2R5A, SERPINB8, BAK1, ZBTB18, NEO1, RASSF1, GPRC5C, MIS12, USP16, TANK, AGPAT1, ITGB3BP, RAB8A, CYBRD1, ZBTB14, TM7SF2, CA6, IFNAR2, ZNFX1, COCH, METTL5, MGST3, PEX2, LYVE1, MYO9A, MANSC1, OSBPL10, LRSAM1, C14orf93, PTGS1, MSTO1, TIMELESS, FDXR, MAP3K10, TIE1, RNF2, TRIM52, STT3A, AURKB, IER3, ASL, SLC30A7, NT5E, CBL, TYW2, AHCYL1, VAV2, DVL2, LY96, EXOC8, RBM18, HAUS4, METTL1, AZIN1, SNAPC1, PHYKPL, GJB5, SLC4A1AP, SERPINH1, ATF7IP, RPS6KA2, PPP1R13B, PRKCA, WDR35, PDCD10, RAB40B, EMC9, GLIPR2, SGPP1, PTPRG, CHMP4A, PHF13, FGFR1, SIK1, FLOT1, RCC1, GADD45A, ZNF239, U2SURP, ZC3H13

Column: mmc1.xlsx-Table_S5-Unnamed_1
Genes (310): LRRC8D, PEX2, DENND4C, BMP2, HAUS4, ZNF521, SLC4A1AP, FLOT1, MMP19, NT5E, AKR1C2, GABARAPL2, LRSAM1, LAMB3, ARL3, YWHAZ, ATF7IP, ARSA, SPATA24, IFNAR2, NCK1, ZC3H13, MAP3K10, PIGC, NMI, ELOVL1, JAK2, PNKD, SSNA1, TMCO6, CBL, SIK1, MLLT1, RPA3, TIE1, VAV2, CD247, CALM2, FAR1, PTGS1, AFF3, ATG4B, MPHOSPH9, IFI16, TPST1, IST1, DDX39B, SUPT5H, PTBP2, RNF2, ZBTB18, MAD2L1, ZNF239, FADD, SPTAN1, OSBPL10, HS1BP3, BAK1, CAMKMT, MLF1, CRTC3, TNFSF10, UHRF1, SNAPC1, POM121, APPL2, IER3, PARK7, BBC3, RAI14, RAB8A, GSDMB, BET1L, TGFBRAP1, CHST2, MLST8, C8orf82, PSMB6, PTPRG, ASL, AKT3, RERE, RCN1, TAP2, WDR35, NUDT14, STXBP1, ORMDL3, SLC30A4, APOM, GADD45A, SBNO1, TAX1BP1, ABCB9, TIMELESS, CBX6, RNASET2, RPE, EMC9, RCC1, UCK2, ACADVL, PHYKPL, DHX34, HSPE1, CDK9, APOL1, ZFAND2A, EHMT2, RAB40B, METTL1, TM7SF2, CA6, USP16, U2SURP, TAL1, AKR1C3, RABGAP1, PLK1, RBM18, MICA, PSME1, TWSG1, CCNL1, ATP6V1C1, F2R, TRPV4, TSPAN17, NEU1, DYNC1I1, CERS6, MYO9A, LTBP4, TNFRSF1A, AHNAK, TANK, EEF1A2, MRPS18C, TIMM50, AZIN1, ZBTB41, USP37, TRAF2, TEX261, AGTRAP, SOCS5, SESN2, AMPD3, TCF7L1, RNF152, CHMP4A, GEMIN2, CRISPLD2, ZNFX1, MIIP, LY96, RSRC1, PDCD10, NEO1, B2M, NAMPT, SNAI3, SGPP1, TRIP4, KIN, PPP1R13B, MFN2, AGPAT1, CTC1, PLEKHB2, SUPT7L, SMC1B, ANGEL2, SERPINH1, PCID2, TRAF5, PGAP3, C14orf93, EMP1, DNPH1, FBXW5, RPS6KB2, EXOC8, DAAM1, NENF, ENDOG, TBC1D1, ARHGEF3, DSCC1, PAK2, LYVE1, APPBP2, AURKB, BACH1, CSNK1G1, FDXR, TP53BP2, SAE1, INCENP, MYO5B, RETSAT, ALOX15B, SUPT4H1, AHCYL1, NET1, BBS4, TCF19, AKR1C1, PTPRN2, CRIM1, WDR45B, PRKCA, MIMS2, PHIP, SKAP2, ITGB3BP, TOR2A, RAB11B, CKB, ZBTB14, SCMH1, MANSC1, MAD1L1, RGS7, FN3K, MGST3, HOXA1, UBTF, MIS12, GATM, SOD1, ERBB2, GOLGA7, BAG5, PCDH1, PRKAR1A, STX18, DVL2, NFKBIL1, MVB12B, XRCC3, ZNF773, GJB5, CCSER2, GJB6, RASSF1, MSTO1, CYBRD1, NPC1, PHGDH, RAB15, CITED2, PGP, IQCB1, ACTR2, PHF13, DBNDD1, ZNF133, GAS6, PIK3CD, OSBPL6, GPRC5C, ELP5, RNF7, EBNA1BP2, PCYOX1L, RPL8, GPER1, TBC1D9B, BEND5, CNNM2, WDR89, SHKBP1, CKLF, PPP2R5A, ITSN1, CCDC34, FANCF, MEF2C, GSTP1, DCTN3, SGPL1, SH3YL1, RPS6KA2, STT3A, TYW2, FUCA2, LAPTM4B, RIF1, MYO1B, ARL4A, GLIPR2, METTL5, SLC30A7, EIF2B1, ARSB, FNTB, FSAF1, PAFAH1B2, EVPL, TPM2, ITIH2, EAF2, COCH, TRIM52, RABIF, SERPINB8, FGFR1, GABPB1, TAF1C

Column: mmc1.xlsx-Table_S6-Table_S6_Summary_data-level_mendelian_randomization_analysis_for_association_between_gene_encoded_protein_and_TMD_in_discovery_stage; mmc1.xlsx-Table_S6-Unnamed_1
Genes (54): DNPH1, C4BPA, ARSA, CCL7, WFIKKN2, HBEGF, MAPK9, PSAPL1, FLII, PLXND1, PRPSAP1, IDUA, JUND, ZYX, CD68, GATM, COMP, LRP8, GUSB, SMAP1, IFI16, UNC5C, CPB2, PTK7, DBNL, ICAM1, MPO, CEL, DPY30, MMP7, TPST1, IL27RA, PGLYRP1, NANS, CD248, MAGI2, HYAL1, FGR, NPDC1, FER, CD300A, PLXNA1, TIE1, APOA4, CHL1, CRHBP, EPHA2, SVEP1, BOLA1, ACADVL, GLIPR2, GMPR2, TAPBP, NTF3

Column: mmc1.xlsx-Table_S7-Table_S7_Summary_data-level_mendelian_randomization_analysis_for_association_between_gene_encoded_protein_and_TMD_in_replicated_stage; mmc1.xlsx-Table_S7-Unnamed_1
Genes (51): BOLA1, CD300A, SERPINH1, TPST1, FGFR1, PGD, KYNU, TINAGL1, GMPR2, MAGI2, PEBP1, GATM, KDR, MPG, NT5E, COL11A2, ASIP, APOL1, FER, DPY30, RNASET2, TIE1, CFD, CD14, AOC2, APOA4, TFPI, C4BPA, APLP2, ACADVL, CRISPLD2, CPB2, RIPK2, ALOX15B, IFI16, PTK7, CD248, VAV1, KRT1, GLIPR2, PSME1, JUND, ARSA, DBNL, CNTN1, VWF, MMP19, NEO1, BTN3A1, UBLCP1, DNPH1

Column: mmc1.xlsx-Table_S8-Table_S8_Summary_data-level_mendelian_randomization_analysis_for_association_between_tissue-specific_Muscle_Skeletal_gene_expression_and_TMD_in_discovery_stage; mmc1.xlsx-Table_S8-Unnamed_2
Genes (124): CCAR2, RNF180, ZNF202, CCDC180, LIPT1, PNPO, ELOVL7, WDR7, MT1G, NSUN2, IST1, HLA-C, RCN1, TNPO2, PAK2, IFI27L2, KXD1, DPY30, YBX3, PLA2R1, DSTN, RGS14, TMX1, LRP6, FCHSD1, STAM2, IFT88, MAPRE3, DEGS1, SYPL2, KAT8, CNOT6L, TRAPPC6B, PLCD3, ADSL, CCDC14, FPGT, POLR2I, PTBP3, NANS, UBXN11, MRPS14, PSMC5, MXD3, SLC39A10, AURKA, TIE1, SUPT4H1, BAK1, MLST8, TBC1D9B, NTNG2, ZBTB18, DNPH1, GOLT1B, ZNF33B, KCNC4, TULP4, DYNC1I1, MYBBP1A, HMOX2, MZT1, KCTD2, TANK, PNISR, ABHD4, ARL6IP1, TMEM64, SUCLG2, QSOX1, CLIP3, ENO1, VAT1, ABHD10, PNN, POP5, CDK9, ZNF587, GTF2H1, CHML, VPS33B, WDR62, MCM2, VPS53, CGREF1, CDK5RAP3, MITD1, COG6, YEATS4, C1orf54, COLEC12, ERCC1, MAP6, POLR2L, DDHD1, C2orf69, ATL2, SYVN1, FTO, VAV2, HLA-DRA, C11orf24, EGF, MAN2B1, GATM, TRIOBP, CRTC3, DTWD1, PIBF1, CBX6, PDCD6, TOMM7, DHX34, CAMKK2, UBA52, ZFAND2A, UROS, RHOA, HOXB3, ERAL1, SLC1A4, ITGB3BP, CRHBP, USP37

Column: mmc1.xlsx-Table_S9-Table_S9_Summary_data-level_mendelian_randomization_analysis_for_association_between_tissue-specific_Muscle_Skeletal_gene_expression_and_TMD_in_replicated_stage; mmc1.xlsx-Table_S9-Unnamed_1
Genes (122): ATP6V0A2, HPS1, PNN, EIF2B1, CAPG, STAT4, RILPL1, PITX3, DTWD1, HSPA13, SPC24, TCF19, C2orf69, YWHAZ, ITGB3BP, ZFAND2A, UGGT2, KCTD2, GATM, DPY30, TAF1C, BBS4, LPIN2, TULP4, CXCR6, DNPH1, CDK9, DDX55, ZW10, ARSA, CEP152, PPP5C, LRIG1, RGS14, PTBP3, CLTCL1, SUPT4H1, APOM, CBX6, ENO1, CYP4B1, MAPRE3, TBC1D9B, PHACTR2, TRIM26, MRPS18C, POM121, DHX34, EAF2, AEBP1, PGRMC2, HAUS4, MLST8, COL12A1, NUDT14, HLA-DQA1, DYNC1I1, TRAPPC12, GJB5, CGREF1, AAMDC, ELP5, PRKAR1A, CDC27, DMGDH, CCDC127, DSCC1, TRAPPC6B, SPATA24, COLEC12, TSLIG3A, RNF180, LXN, BAK1, TMEM64, LMAN1, PLCL1, DECR1, SLC4A1AP, PDXK, USP37, MLXIP, TEX261, MPHOSPH9, GABPB1, YBX3, GRPEL1, PPM1M, CCDC180, RCAN3, DMXL2, BHMT2, QSOX1, TIE1, C6orf89, IFNGR2, TMEM63A, PNKP, FNTB, MAPK1, KLHL7, GSTP1, RSRC1, RPS6KC1, FDXR, PAK2, FTO, TANK, TBC1D14, BEND5, RPA3, VPS33B, MICA, ITPR3, MDH2, RPL8, EMC9, TIMM44, ADAT1, C15orf40, KIN, PARD3
